Paper: PMC12670353
Source: Rummagene, which extracts columns of genes from supplementary tables. Genes are given as human symbols even where the study used another organism, and not in the table's order.

Column: IJC-158-488.nxml-TABLE_1-Gene
Genes (9): APOB GCKR HSD17B13 LEPR MBOAT7 PNPLA3 SREBF2 TERT TM6SF2

Column: IJC-158-488.nxml-TABLE_2-Gene
Genes (8): ADH1B ADH1C ALDH2 ATP7B CTNNB1 G6PC1 HFE SERPINA1
